Paper: PMC8853662
Gene lists read by software from the paper's tables and supplementary files (Rummagene). Names were converted to human gene symbols, whatever the organism studied; row order is not kept.

Column: elife-74072-fig7-data1.xlsx-Figure_7C-Figure_7C_-_Source_Data; elife-74072-fig7-data1.xlsx-Figure_7D-Figure_7D_-_Source_Data
Caption: Values and statistical tests of the percentage of cells expressing individual interferon-stimulated genes (ISGs) in single-cell RNA sequencing datasets
Genes (14): DDX60 DHX58 HELZ2 IFIT1 IL18BP ISG15 NLRC5 OAS3 RNF213 RSAD2 RTP4 STAT1 UPP1 ZBP1
